Gene lists read by software from the paper's tables and supplementary files (Rummagene). Names were converted to human gene symbols, whatever the organism studied; row order is not kept.

Genes (312): SYNGR3, PCDH9, DENND2B, ABL1, CRYZ, FAF2, CLCNKA, SLC22A12, ALDH8A1, UMOD, COQ9, AMPH, ANXA9, APOE, DDHD1, MOB3C, SEMA3C, FAM181B, SASH1, TMED4, PCK1, ADGRA2, SEPTIN7, ACSL1, PDZRN3, RBKS, FRMD4A, RAB11FIP1, PTPRZ1, NCAM1, SLC5A10, MNT, NNMT, IER2, RBBP4, SNTB2, JUND, MAFF, AK7, COL8A2, SERPINF2, CPN2, DDB2, VGLL3, SLC13A2, SLC8A1, SMURF1, PICALM, PDCL, PKN1, DECR2, PSEN1, DVL2, VEGFB, EAPP, COL8A1, SEC23B, GREM1, PI4KB, TLCD4, TNRC6B, RND3, ANKRD17, HNRNPD, HNRNPA0, RGS3, POLR2A, BPNT1, TOMM22, SELENOP, CBLB, EEIG2, FBXL7, CBLN4, SFRP1, HGD, PLEKHA5, FOXO1, GLS, ATP6V1C2, TNS1, CHST7, PLEKHA2, CERS6, NIPAL2, RIMS3, KCTD14, SPAG9, GRAMD1A, HSPA8, LPP, ACOT2, ALDH1L1, TKT, BHMT2, PRODH2, DUSP8, ZBTB10, CALCOCO1, QPCT, HSPG2, TTR, SYNJ2, GALM, NUFIP2, FOXP2, SLC16A4, ASL, IGFBP2, ACOX2, SYNE1, CH25H, FGFR2, CREBBP, FOSB, KLHL28, EMILIN1, FBXO42, TNPO2, KLF4, SLMAP, GNPDA2, LAMC3, VPS13B, PPL, SLC2A9, TCF7L2, DAPL1, TEKT1, PYM1, STING1, PRSS23, LYPLA1, TREH, PVALB, CMBL, PKNOX2, MAGOHB, ITGA3, ACY3, ST8SIA4, RPL37, GLIS2, SLIT2, EZH1, PKLR, AUTS2, ATP6V1A, FECH, COL15A1, TCEAL3, GNAS, RAB31, YY1, MIOX, SLC4A1, ASPH, YBX3, BCAT1, THG1L, EGR3, OSR2, CFD, GLUL, AMOTL2, CRIM1, SH3PXD2A, TBC1D4, TRMT11, NAPEPLD, FAM151A, ZFHX4, HSD11B2, TSLIG3B, RADIL, AGXT2, EGR1, APOM, EIF3A, PHF12, PCDH7, LTBP4, CTSH, PURB, CDC26, LRCH2, JAG1, OCIAD2, ACY1, CLEC16A, LARP4B, SLC7A6OS, RHOJ, SFI1, SETD7, COL12A1, RAB9B, GATAD2B, NFASC, JPH2, CLDN10, ARSI, FRMD6, KLF5, SLC12A3, PHACTR2, AKAP12, SLITRK5, FADS1, WFDC3, DCAF5, KNG1, PCCA, DNAI7, LIN7C, TCN2, CDS2, CTSA, ATF3, ABCB4, FBXL16, INHBB, MLLT10, GALNT11, FGF1, GLI2, SLC25A30, CYP8B1, DAB1, SRGAP3, MCUB, HRG, ITIH2, TGIF1, PPP1R1A, IGFBP3, SLC67A1, ADCY3, SLC26A7, ARHGAP10, DCXR, HPCAL1, CEP164, ZFHX3, LTBP1, CDC42BPA, PALLD, AJAP1, USP10, PRLR, PRAP1, AKT3, PML, FAM168A, NAPSA, SEMA4C, SORBS1, CAMSAP2, ST8SIA1, TSLP, XYLT1, ADCY7, CES3, FBLN1, COL5A2, FAT4, EPHA2, CXCL1, G6PC1, KIRREL1, SFXN3, REC8, SORCS2, RPL23, ZMAT3, MID1, CYP1B1, MAN2A2, PIGT, BCAM, NFIX, ANTXR1, UQCC1, LTBP3, APP, ENPP5, HEATR6, ENPP6, GSS, SLC25A10, RASSF6, KHK, PPRC1, HTRA3, APOO, RAI2, PTPN21, FBP1, MIER1, TRIM15, PCYT2, VAPB, RHBG, CIMAP1B, CILK1, ACAD8, OBSL1, GADD45B, AKNA, TENM2, TTC21A, DPEP1
Column: 1752-0509-5-56-S16.XLS-Common_Up_down_genes-genes
Caption: data [29] showed a 50% overlap between significantly enriched pathways (Table 4, Additional file **16**)  Additional file 16Common genes in Pkd1-/- mouse model and human ADPKD. This table shows the common genes and pathways obtained from comparing the Pkd1-/- mouse model and human ADPKD  Click here for file

Paper: PMC3111376
